Paper: PMC13685455
Gene lists read by software from the paper's tables and supplementary files (Rummagene). Names were converted to human gene symbols, whatever the organism studied; row order is not kept.

Column: v1.xml-Table_3-Prime_name
Genes (11): ALDH1A1 GAPDH IGFBP1 LGR5 LIF OLFM4 PAEP PRL PROM1 SOX9 SPP1
